Source: Rummagene, which extracts columns of genes from supplementary tables. Genes are given as human symbols even where the study used another organism, and not in the table's order.

Genes (10): ANXA1, CXCL1, CXCL8, FPR1, FPR2, GAPDH, GNAI2, GNAI3, GNB1, LPAR5
Column: etm-19-01-0499.nxml--Unnamed_0
Caption: 9 genes were selected, including 8 upregulated genes and 1 downregulated gene (Fig. 5B; **Table III**)  Information on the 9 hub genesIL8FPR1CXCL1GNAI3FPR2GNAI2ANXA1GNB1LPAR5

Genes (20): C5AR1, CD72, CKAP4, CNNM3, DAZAP1, EIF5B, ENO2, G0S2, GPATCH4, ID2, MAFB, NINJ1, NLRP3, PFKFB3, PKIA, PPM1K, PTX3, RAB5IF, TRUB2, ZDHHC14
Column: etm-19-01-0499.nxml--A_Upregulated_genes
Caption: 9 genes were selected, including 8 upregulated genes and 1 downregulated gene (Fig. 5B; **Table III**)  Information on the 9 hub genesIL8FPR1CXCL1GNAI3FPR2GNAI2ANXA1GNB1LPAR5

Genes (9): ANXA1, CXCL1, CXCL8, FPR1, FPR2, GNAI2, GNAI3, GNB1, LPAR5
Column: etm-19-01-0499.nxml--Gene
Caption: 9 genes were selected, including 8 upregulated genes and 1 downregulated gene (Fig. 5B; **Table III**)  Information on the 9 hub genesIL8FPR1CXCL1GNAI3FPR2GNAI2ANXA1GNB1LPAR5

Paper: PMC6923743
